Paper: PMC10012538 (part 2 of 3)
Source: Rummagene, which extracts columns of genes from supplementary tables. Genes are given as human symbols even where the study used another organism, and not in the table's order.

Column: 12967_2023_4033_MOESM10_ESM.xlsx-Table_S7-All_DEGs_in_Tumor_and_Normal_Groups_n_2381
Genes (2142): A4GALT AADAC AAMDC AASS ABAT ABCA13 ABCA6 ABCA8 ABCA9 ABCC3 ABCC9 ABCG2 ABHD11 ABHD17C ABHD8 ABI3BP ABLIM3 ACACB ACADM ACADSB ACAN ACE2 ACER2 ACKR1 ACKR2 ACKR3 ACOX2 ACTA2 ACTC1 ACTG2 ADAM12 ADAM23 ADAM33 ADAM8 ADAMDEC1 ADAMTS1 ADAMTS12 ADAMTS14 ADAMTS15 ADAMTS2 ADAMTS6 ADAMTS8 ADAMTSL1 ADAMTSL3 ADAMTSL4 ADAP1 ADCY2 ADCY5 ADD2 ADGRD1 ADGRE2 ADGRF4 ADGRG1 ADGRG2 ADGRG5 ADGRL3 ADH1B ADH1C ADM2 ADRB2 AFF3 AGBL2 AGMAT AGRN AGT AHNAK AHNAK2 AIF1L AJUBA AK4 AKAP12 AKAP19 AKAP6 AKR1B10 AKR1C1 AKR1C2 AKR1C3 ALDH1L1 ALDH3A1 ALDH3A2 ALDH6A1 ALDOB ALDOC ALKBH7 ALOX12 AMH AMOTL1 AMPH AMT ANGPT1 ANGPT2 ANGPTL1 ANGPTL4 ANK2 ANKRD13B ANKRD29 ANKRD33B ANKRD35 ANKRD37 ANKRD65 ANKS4B ANLN ANO5 ANO9 ANOS1 ANTXR2 AOC1 AOC3 AOX1 AP1M2 AP1S3 APBB1 APCDD1 APLN APLP1 APOB APOBEC3B APOC1 APOD APOE AQP3 AR ARFGEF3 ARHGAP10 ARHGAP11A ARHGAP20 ARHGAP24 ARHGAP39 ARHGAP6 ARHGAP8 ARHGEF25 ARHGEF26 ARHGEF37 ARHGEF38 ARHGEF4 ARL4D ARLN ARMCX1 ARMCX2 ARPC1B ARRDC4 ARSL ASAH2 ASAP3 ASB2 ASCL2 ASF1B ASPA ASPHD1 ASPM ATAD2 ATAD5 ATF3 ATL1 ATOH8 ATP11A ATP13A4 ATP1A2 ATP1B2 ATP2A1 ATP5PF ATP8B2 AUNIP AURKA AURKB B3GALT4 B3GNT6 B3GNT8 BAG3 BAIAP2L1 BAIAP2L2 BAMBI BARX1 BATF BATF2 BBC3 BCKDHA BCL11A BCL2 BCL2A1 BCL2L14 BDH2 BDKRB1 BEX3 BEX4 BEX5 BGN BHMT2 BID BIK BIRC5 BLACAT1 BLM BLVRB BMERB1 BMP1 BMP6 BMP8A BMPR1B BNC2 BNIP3 BNIP5 BOC BOP1 BORA BRCA1 BRCA2 BRI3BP BRIP1 BTC BTD BTG2 BUB1 BUB1B C10orf95 C11orf96 C12orf75 C14orf132 C16orf89 C1QL1 C1QTNF2 C1QTNF3 C1QTNF6 C1QTNF7 C1orf21 C2 C2CD4A C2CD4D C2orf15 C2orf72 C3orf18 C3orf52 C3orf70 C4BPA C4BPB C5orf34 C7 CA11 CA14 CA2 CAB39L CACNA1D CACNA1H CACNA2D1 CACNA2D2 CACNB2 CACNB4 CAD CADM1 CADM3 CADM4 CALCOCO1 CAMK1D CAND2 CAP2 CAPN12 CAPN6 CAPN9 CARD11 CARD14 CARNS1 CASQ2 CATSPERB CAV1 CAVIN1 CAVIN2 CBFA2T3 CBLC CBR1 CBX2 CBX7 CC2D2A CCDC106 CCDC107 CCDC138 CCDC146 CCDC150 CCDC34 CCDC69 CCDC78 CCDC80 CCDC9B CCL11 CCL15 CCL20 CCL21 CCL3 CCL3L3 CCL4L2 CCN4 CCNA2 CCNB1 CCNB2 CCNE1 CCNE2 CCNF CCNI2 CCNO CCR10 CD1C CD300LF CD36 CD72 CD79B CD80 CDC20 CDC25A CDC25B CDC25C CDC45 CDC6 CDC7 CDCA2 CDCA3 CDCA5 CDCA7 CDCA8 CDCP1 CDH11 CDH17 CDH2 CDH23 CDH3 CDIP1 CDK1 CDKN1A CDKN1C CDKN3 CDON CDT1 CDX2 CEACAM6 CEBPD CELF2 CELSR1 CELSR3 CEMIP CEMIP2 CENPA CENPE CENPF CENPI CENPK CENPL CENPM CENPN CENPO CENPU CENPW CEP15 CEP55 CEP72 CEP85L CERS4 CES1 CES2 CETP CFAP157 CFAP221 CFAP251 CFAP43 CFAP91 CFB CFD CFL2 CFP CGAS CGN CGNL1 CH25H CHADL CHAF1B CHDH CHEK1 CHEK2 CHGA CHI3L1 CHIC1 CHIT1 CHL1 CHML CHRDL1 CHRM3 CHRNA5 CHRNA7 CHST1 CHST13 CHST15 CHSY3 CHTF18 CIART CIDEC CILP CILP2 CIMAP3 CIP2A CIT CITED2 CKAP2 CKAP2L CKB CKS1B CKS2 CLCN2 CLCN4 CLCN5 CLDN1 CLDN11 CLDN2 CLDN3 CLDN4 CLDN5 CLDN7 CLEC10A CLEC3B CLEC5A CLIC3 CLIP3 CLIP4 CLMB CLMP CLN6 CLRN3 CLSPN CLSTN2 CLTB CLU CMTM7 CNFN CNGA1 CNN1 CNR1 CNRIP1 CNTN1 CNTN4 COL10A1 COL11A1 COL12A1 COL14A1 COL1A1 COL1A2 COL21A1 COL22A1 COL23A1 COL28A1 COL3A1 COL4A1 COL4A5 COL4A6 COL5A1 COL5A2 COL6A3 COL7A1 COL8A1 COLEC12 COMP COPZ2 CORIN CORO2B COX7A1 CPA3 CPE CPEB2 CPED1 CPLX1 CPNE7 CPXM1 CPXM2 CRACD CRACR2B CREB3L1 CREG2 CRLF1 CROT CRY2 CRYAB CRYL1 CSMD2 CSRNP1 CSRNP3 CSRP1 CSRP2 CST1 CST2 CSTA CTF1 CTHRC1 CTLA4 CTSF CTSV CTTNBP2 CXCL1 CXCL10 CXCL11 CXCL12 CXCL14 CXCL16 CXCL17 CXCL3 CXCL6 CXCL8 CXCL9 CXCR2 CYB5R1 CYBRD1 CYP1B1 CYP27B1 CYP2B6 CYP2C18 CYP39A1 CYP4F12 CYRIA CYS1 CYSLTR1 DAAM2 DACT3 DARS2 DBF4 DCAF13 DCBLD1 DCHS2 DCLK1 DCLK2 DCN DDIAS DDR2 DDX11 DENND2A DENND2C DEPDC1 DEPDC1B DES DGKG DGKI DHRS2 DHRS7 DHRS9 DIAPH3 DIRAS1 DIRAS3 DISP1 DIXDC1 DKC1 DKK2 DLG2 DLGAP5 DMD DMPK DNA2 DNAAF9 DNAH17 DNAH2 DNAH3 DNAH5 DNAJB4 DNAJB5 DNAJC18 DNAJC22 DNASE1L3 DNM3 DNMT1 DNMT3B DOCK3 DPT DPY19L1 DSCC1 DSEL DSG2 DSN1 DSTN DTL DTNA DTX3 DTX4 DUOX1 DUOXA1 DUSP1 DUSP19 DUSP5 DYNC1I1 DZIP1 E2F1 E2F2 E2F3 E2F7 E2F8 EBF4 ECEL1 ECHDC2 ECHDC3 ECM1 ECRG4 ECT2 EDN3 EEF1A2 EFCC1 EFEMP1 EFHC2 EFHD1 EFNA2 EFNA3 EFS EGFL6 EGR1 EGR3 EHF EIF4E3 ELF3 ELFN2 ELL2 EME1 EML1 EMP1 EMP3 EMX1 ENC1 ENTPD3 ENTREP1 EOMES EPB41L3 EPCAM EPHA10 EPHA4 EPHA7 EPHB2 EPHB6 EPHX1 EPHX2 EPM2A EPOP EPS8L3 EPSTI1 ERCC6L ERFE ERN2 ERO1B ESCO2 ESM1 ESPL1 ESR1 ESRP1 ESRRG ETFDH ETNK2 ETV4 EVA1A EVC EVC2 EXO1 EYA2 EZH2 F10 F12 F13A1 F2R F2RL1 F2RL2 F5 FABP4 FABP6 FAHD2B FAIM2 FAM107A FAM110B FAM110D FAM111B FAM117A FAM13A FAM13C FAM149A FAM161B FAM180A FAM184A FAM227A FAM228B FAM229B FAM3B FAM3D FAM50B FAM81A FAM91A1 FANCA FANCB FANCD2 FANCI FAP FAR2 FAXC FAXDC2 FBLN1 FBLN2 FBXL22 FBXL6 FBXL7 FBXO17 FBXO27 FBXO32 FBXO41 FCGBP FCGR1A FCGR3A FCHO1 FCN1 FEN1 FERMT1 FERMT2 FEZ1 FGF13 FGF14 FGF2 FGF7 FGFBP1 FGFR1 FGFR4 FGL2 FHL1 FHL5 FHOD3 FIBIN FIGN FIGNL1 FILIP1 FIRRM FKBP10 FKBP5 FLNA FLNC FMO2 FN1 FNBP1 FNDC1 FNDC4 FNDC5 FOLR2 FOS FOSB FOXA2 FOXA3 FOXD2 FOXF1 FOXF2 FOXL1 FOXM1 FOXN3 FOXP2 FOXP3 FOXS1 FRK FRMD3 FRMD5 FRMD6 FRZB FSIP2 FUT4 FUZ FXYD6 FZD10 FZD2 GAB1 GABARAPL1 GABRB3 GABRD GAD1 GADD45B GADD45G GALNT15 GALNT16 GALNT17 GAMT GAS1 GAS2L3 GAS7 GBP5 GCNT2 GCNT4 GDA GDF15 GDPD2 GDPD3 GDPD5 GEN1 GFOD1 GFRA1 GFRA3 GGH GGT6 GGTA1 GHR GINS1 GINS2 GINS4 GJB1 GJB3 GJB4 GKN1 GLI3 GLIPR2 GLRB GLTP GLUL GNAI1 GNAL GNAO1 GNAZ GNG11 GNG4 GNG7 GOLT1A GPAT3 GPD1L GPER1 GPLD1 GPM6B GPR146 GPR155 GPR160 GPR3 GPR35 GPR39 GPRASP1 GPRASP2 GPRC5A GPRIN1 GPRIN3 GPT GPX2 GPX3 GRB7 GREM2 GRHL2 GRIK5 GRIN2A GRIN2D GRIP1 GSDMB GSN GSPT2 GSTA1 GSTA4 GSTM2 GSTM3 GSTM5 GTSE1 GYPC HACD1 HACD4 HADH HAGHL HAND2 HAPLN3 HAS3 HASPIN HAVCR2 HBA2 HBB HCN2 HDAC9 HDC HDGFL3 HDX HEATR1 HELB HELLS HELZ2 HENMT1 HES2 HES6 HGD HGH1 HIF3A HJURP HK2 HK3 HKDC1 HLF HMCN2 HMGA1 HMGA2 HMGB3 HMGN5 HMMR HNF1A HNF1B HNF4A HNF4G HOMER2 HOOK1 HOXA10 HOXA11 HOXA13 HOXA2 HOXA4 HOXA5 HOXB13 HOXB6 HOXB7 HOXB9 HOXC10 HOXC11 HOXC6 HOXC8 HOXC9 HPDL HPGD HPGDS HRH2 HROB HSD17B6 HSH2D HSPA2 HSPB1 HSPB6 HSPB7 HSPB8 HSPD1 HTR1D ICOS ID1 ID3 ID4 IDO1 IER5L IFI30 IFI6 IGF2BP2 IGF2BP3 IGFBP2 IGFBP3 IGFBP5 IGFBP6 IGSF1 IGSF10 IKBKE IL11 IL11RA IL16 IL17D IL17RB IL23A IL24 IL2RA IL2RG IL32 IL33 IL33R IL4I1 IL6R ILDR1 ILK INAFM2 INAVA INHBA INKA1 INKA2 INMT INPP5A INSYN1 IQANK1 IQCN IQGAP3 IRAG1 IRF8 IRX3 ISG15 ITGA11 ITGA2 ITGA7 ITGA8 ITGA9 ITGAX ITIH5 ITM2A ITPKB ITPR1 ITPR3 IYD JAK3 JAKMIP2 JAM2 JAM3 JCHAIN JDP2 JPH2 JUN JUNB JUND KANK2 KAT2B KBTBD12 KCNAB1 KCNC3 KCND3 KCNE3 KCNE4 KCNH2 KCNIP3 KCNJ12 KCNJ14 KCNJ15 KCNJ5 KCNK3 KCNMA1 KCNMB1 KCNN3 KCNN4 KCNQ4 KCTD15 KDELR3 KDF1 KIAA1549 KIAA1614 KIF11 KIF12 KIF14 KIF15 KIF18A KIF18B KIF20A KIF20B KIF21B KIF23 KIF24 KIF26B KIF2C KIF4A KIFC1 KIT KL KLF15 KLF2 KLF4 KLF8 KLF9 KLHDC1 KLHDC7B KLHDC8A KLHDC8B KLHL13 KLHL35 KLK6 KNL1 KNSTRN KNTC1 KPNA2 KREMEN2 KRT17 KRT18 KRT20 KRT23 KRT7 KRT8 KRT80 KRTCAP3 L1CAM L3MBTL4 LAD1 LAMA2 LAMB3 LAMC2 LAMP3 LANCL3 LARGE2 LARP6 LAYN LBX2 LDB3 LDHD LDOC1 LEF1 LEPR LGALS4 LGALS9C LGI4 LGR5 LHPP LHX4 LIF LIFR LIG1 LILRB4 LILRB5 LIMCH1 LIMK1 LIMS2 LINGO1 LIPF LIPG LLGL2 LMNB1 LMNB2 LMO3 LMOD1 LOC102724428 LOC400499 LONRF2 LOXL2 LPAR1 LRCH2 LRFN4 LRP8 LRRC17 LRRC2 LRRC3 LRRC4 LRRK2 LRRN4CL LSR LTBP4 LTF LY6E LY75 LYN LYNX1 LYVE1 LZTS1 MACC1 MACROH2A2 MAD2L1 MADCAM1 MAF MAGEE1 MAGEH1 MAGI2 MAL2 MALL MAMDC2 MAOA MAOB MAP1B MAP2 MAP3K21 MAP6 MAP7 MAP9 MAPK10 MAPK15 MAPK3 MAPK8IP1 MAPRE3 MAPT MARCHF2 MARCKSL1 MARK1 MARVELD2 MARVELD3 MASP1 MASTL MATN2 MATN3 MC1R MCC MCIDAS MCM10 MCM2 MCM4 MCM7 MCM8 MCTS2 MDFI MDGA1 MDK ME1 MEIS1 MEIS2 MELK MELTF MEOX1 MEST MET METTL27 MEX3A MFAP2 MFAP4 MFAP5 MGAM MGAM2 MGP MICALL1 MICB MICU3 MID2 MINAR1 MINDY1 MISP MITF MKI67 MKNK2 MKX MLLT11 MMP1 MMP10 MMP11 MMP12 MMP28 MMP3 MMP7 MMP9 MMRN1 MMS22L MN1 MND1 MNX1 MOCOS MOCS1 MOGAT3 MPC1 MPDZ MPP1 MPP2 MPP7 MPV17L MPZ MRGPRF MROH6 MS4A2 MSH5 MSLN MSR1 MSRB3 MST1R MSX2 MT1E MT1G MT1M MT1X MT2A MTBP MTFR1L MTFR2 MTHFD1L MTHFD2 MTURN MUC12 MUC13 MUC16 MUC3A MUCL3 MXD1 MXI1 MXRA5 MXRA7 MYB MYBL2 MYEF2 MYEOV MYH11 MYL6 MYL9 MYLK MYO1B MYO7A MYOCD MYOM1 MYOM2 MYOM3 MYRF MYRIP MYZAP NAALADL1 NACAD NANOS1 NAP1L5 NBEA NCALD NCAM1 NCAM2 NCAPD3 NCAPG NCAPG2 NCAPH NCEH1 NCKAP5 NCR3LG1 NCS1 NDC1 NDC80 NDN NDNF NDRG2 NDRG4 NEB NECAB1 NEGR1 NEIL3 NEK2 NELL2 NETO2 NEURL3 NEXN NFASC NFATC4 NFE2L3 NFIX NFKBIE NGFR NHSL2 NIBAN1 NICOL1 NLGN4X NLRC5 NME1 NME4 NMUR1 NNAT NOP2 NOTCH3 NOVA1 NOX1 NOX4 NPFFR1 NPIPB11 NPR1 NPR3 NPTX2 NPTXR NR2F1 NR3C1 NR3C2 NR4A1 NR4A3 NR5A2 NR6A1 NRG1 NRN1 NRTN NRXN3 NSG1 NTN1 NTN4 NTRK2 NUDCD1 NUDT7 NUF2 NUP62CL NUPR1 NUSAP1 NXN NXPH3 NXPH4 OAS2 OAS3 OAT OCLN OGN OIP5 OLFM1 OLFML2B OLFML3 OLR1 OMD ONECUT2 OR2I1 ORC1 ORC6 OSBPL1A OSBPL3 OSBPL6 OSCAR OSGIN1 OSM OSR1 OTX1 OVOL1 OXCT1 OXTR P2RX1 P2RY1 P2RY14 P2RY6 P3H2 P3H4 P4HA3 PABPC1L PACC1 PAFAH1B3 PAIP2B PAK3 PALLD PALM PALMD PAMR1 PAQR4 PAQR7 PARD6B PARD6G PARP14 PARPBP PASK PAX8 PBK PBX1 PBX4 PBXIP1 PCDH7 PCDH9 PCDHB4 PCDHGA2 PCDHGB5 PCDHGB6 PCDHGB7 PCDHGC3 PCLAF PCNA PCSK1 PCSK1N PCSK9 PDE1A PDE1B PDE1C PDE2A PDE4C PDE5A PDE7B PDE8B PDE9A PDGFD PDGFRB PDK4 PDLIM2 PDLIM3 PDLIM4 PDX1 PDZD2 PDZD4 PDZRN3 PEG3 PER1 PER3 PGC PGGHG PGM2L1 PGM5 PGR PHC1 PHGDH PHLDA2 PHYHD1 PHYHIP PI16 PID1 PIF1 PIGW PIK3AP1 PIK3C2G PILRB PIM1 PIMREG PINK1 PINLYP PIP5K1B PIPOX PITPNM3 PITX1 PKDCC PKHD1 PKIA PKIG PKMYT1 PKNOX2 PLA1A PLA2G7 PLAC9 PLAU PLAUR PLCD1 PLCD4 PLCH1 PLCL1 PLEK2 PLEKHG4 PLEKHO1 PLEKHS1 PLIN4 PLK1 PLK4 PLN PLOD3 PLPP1 PLPP2 PLPP3 PLPP7 PLXNA1 PLXNB3 PMAIP1 PMEPA1 PMFBP1 PMM1 PMP22 PNCK POC1A PODN PODNL1 PODXL POF1B POLD1 POLE2 POLQ POLR1G POP1 POPDC1 POPDC2 POU5F1 POU6F1 PPAT PPL PPM1H PPM1K PPP1R12B PPP1R14A PPP1R3C PPP1R3F PPP1R3G PPP2R2B PPP2R3A PRADC1 PRAG1 PRAME PRC1 PRDM5 PRDM8 PRELP PRICKLE2 PRIMA1 PRKAA2 PRKACB PRKAR2B PRKCB PRKCG PRKG1 PRKN PRNP PROC PRR11 PRR15 PRR15L PRR19 PRR5L PRR7 PRRG3 PRRT1 PRSS22 PRUNE2 PSCA PSD PTGDR2 PTGDS PTGER1 PTGER3 PTGIS PTGR1 PTGS1 PTHLH PTK7 PTN PTPN13 PTPRD PTPRH PTPRO PTPRS PTPRZ1 PTTG1 PUS7 PYCR1 PYCR3 PYGM PYGO1 QSOX2 RAB15 RAB19 RAB30 RAB3A RAB3C RAB3IP RAB42 RAB6B RAB9B RAD51 RAD51AP1 RAD54B RAD54L RAI2 RAMP1 RAP1A RARRES1 RASD2 RASGEF1A RASGRP2 RASL11A RASL11B RASL12 RASSF7 RBL1 RBMS3 RBP1 RBP7 RBPMS RBPMS2 RCAN2 RCC1 RCC2 RCOR2 RCSD1 RDM1 RECK RECQL4 REEP1 REEP2 RELN RELT RERG RFC3 RFC4 RFWD3 RGMA RGMB RGN RGS11 RGS2 RGS4 RGS5 RGS9 RHBDF2 RHEX RHOB RHOJ RHPN1 RHPN2 RIMBP2 RIMS3 RIPK2 RMI2 RNASE1 RNF122 RNF128 RNF150 RNF180 RNF207 RNF217 RNF43 RNFT2 RNLS ROGDI ROR1 ROR2 RORA RPP25 RPS6KA5 RRAD RRM2 RSKR RSPO3 RTKN RTKN2 RTL5 RTL8B RTN1 RTN4R RUMY1 RUMY2 RUNDC3B RUNX1 RYR2 RYR3 S100A1 S100A8 S100A9 S100B SACK1B SACK1E SACK1H SALL2 SALL4 SAMD12 SAPCD2 SAT2 SATB1 SATB2 SBSPON SCARA3 SCARA5 SCG2 SCIN SCN3A SCN3B SCN4B SCN7A SCRG1 SCUBE1 SCUBE2 SDS SEL1L3 SELENBP1 SELENOM SELENOP SELP SEMA3D SEMA3E SEMA4G SEMA5B SEMA6D SEPTIN5 SERP2 SERPINA1 SERPINB5 SERPINE1 SERPINH1 SERTAD1 SERTAD4 SETBP1 SEZ6L2 SFRP1 SFRP4 SGCA SGCD SGCE SGK1 SGO1 SGO2 SGSM1 SH2D2A SH3BGR SH3BGRL SH3KBP1 SH3TC2 SHCBP1 SHF SHH SHISA3 SHISAL1 SIDT2 SIGLEC12 SIK1 SINHCAF SIRPB1 SIX1 SIX4 SKA1 SKA3 SKP2 SLAIN1 SLAMF8 SLC11A1 SLC12A7 SLC12A8 SLC15A1 SLC16A7 SLC16A9 SLC17A9 SLC1A5 SLC1A7 SLC22A17 SLC25A23 SLC25A34 SLC25A4 SLC25A42 SLC26A6 SLC27A2 SLC28A2 SLC28A3 SLC29A2 SLC2A12 SLC2A4 SLC2A5 SLC39A10 SLC39A5 SLC44A4 SLC4A11 SLC4A3 SLC51A SLC52A2 SLC52A3 SLC5A6 SLC60A1 SLC6A14 SLC6A16 SLC7A11 SLC7A4 SLC7A8 SLC9A4 SLC9A5 SLC9A9 SLCO4A1 SLIT2 SLIT3 SLITRK6 SLX4IP SMAD9 SMARCD3 SMC2 SMC4 SMDT1 SMIM10 SMIM10L2A SMIM14 SMIM22 SMIM5 SMOC2 SMPD1 SMPDL3B SMTN SNCA SNCG SNORC SNPH SNRPN SNTA1 SNX10 SOBP SOCS2 SOD3 SORBS1 SORBS2 SOSTDC1 SOX15 SOX17 SOX2 SOX21 SOX4 SOX5 SOX6 SOX9 SPACA4 SPACA9 SPAG16 SPAG5 SPARC SPARCL1 SPART SPATA13 SPC24 SPC25 SPDL1 SPDYE5 SPEG SPINK1 SPOCD1 SPON1 SPP1 SPTBN4 SPTSSB SRMS SRPX SSBP2 SSC5D SSPN ST14 ST3GAL3 ST6GALNAC2 ST6GALNAC3 ST6GALNAC6 ST8SIA1 STAC3 STARD5 STARD9 STAT1 STC2 STIL STK31 STK32B STON1 STOX2 STRA6 STRIP2 STUM SUCNR1 SULF1 SUSD4 SUSD5 SVEP1 SVIL SYN2 SYNC SYNDIG1 SYNE1 SYNGR1 SYNM SYNPO2 SYP SYPL2 SYTL5 TACC3 TACR2 TAFA5 TAGLN TAMALIN TARBP1 TBC1D30 TBC1D31 TBX1 TCEA3 TCEAL1 TCEAL3 TCEAL7 TCF21 TCF7L1 TDO2 TDRD5 TDRD6 TDRP TEAD4 TEDC2 TEF TENM2 TENT5B TESMIN TFAP2A TFF2 TGFB1I1 TGFBR3 THBD THBS2 THEM6 THNSL2 THRB THSD4 THY1 TIAM1 TICRR TIGD1 TIGIT TIMELESS TIMP1 TIMP3 TIMP4 TIPE3 TK1 TLCD1 TLE2 TLE4 TLL1 TLR3 TLX1 TM4SF5 TMC5 TMC6 TMC7 TMCC2 TMEM100 TMEM108 TMEM132A TMEM139 TMEM150B TMEM200A TMEM200B TMEM220 TMEM238L TMEM25 TMEM255A TMEM26 TMEM47 TMEM63A TMEM71 TMEM74B TMEM8B TMOD1 TMOD2 TMPRSS3 TMPRSS4 TMT1A TMT1B TMTC1 TNFRSF10A TNFRSF10B TNFRSF11B TNFRSF12A TNFRSF25 TNFRSF4 TNFRSF9 TNFSF11 TNFSF12 TNFSF15 TNFSF4 TNNC1 TNNI1 TNS1 TNS2 TNXB TOM1L2 TOMM34 TONSL TOP2A TOX TOX2 TOX3 TP53INP2 TP73 TPD52L1 TPM1 TPM2 TPSAB1 TPSB2 TPX2 TRABD2A TRAIP TREM1 TREM2 TRIB3 TRIM10 TRIM15 TRIM31 TRIM59 TRIP13 TROAP TRPC1 TRPM2 TRPV6 TSC22D3 TSHZ3 TSPAN13 TSPAN2 TSPAN5 TSPAN7 TSPAN8 TSPOAP1 TSPYL2 TSPYL5 TTC28 TTC9 TTK TTLL6 TTLL7 TTYH3 TUB TUBA1A TUBB2A TUBB2B TUBB3 TUBB6 TUSC1 TUSC3 TWIST2 TWNK TXNIP TYMP TYMS UAP1L1 UBD UBE2C UBE2QL1 UBE2S UBE2T UCHL1 UGT8 UHRF1 ULBP2 UNC13A URB2 USH1C USP2 USP43 USP51 UST VAMP2 VAT1L VAV2 VCAN VIL1 VLDLR VSIG2 VSIR VSTM2L VSTM4 WASF3 WDHD1 WDR62 WDR72 WDR90 WDR97 WFDC1 WIPF3 WLS WNT2 WNT4 WNT5B WNT7B WNT9A WSCD1 WWC1 XCR1 XK XKR9 XPNPEP2 XPO5 XRCC2 YDJC ZBTB16 ZBTB4 ZBTB47 ZBTB7C ZCCHC24 ZDBF2 ZDHHC23 ZFP28 ZFP36 ZFPM2 ZGRF1 ZIC2 ZIK1 ZMYND15 ZNF134 ZNF135 ZNF165 ZNF195 ZNF229 ZNF239 ZNF287 ZNF331 ZNF354C ZNF367 ZNF385B ZNF385D ZNF415 ZNF468 ZNF469 ZNF470 ZNF471 ZNF483 ZNF485 ZNF518B ZNF568 ZNF569 ZNF570 ZNF595 ZNF626 ZNF662 ZNF677 ZNF695 ZNF71 ZNF724 ZNF761 ZNF793 ZNF829 ZNF844 ZNF853 ZNF860 ZNF879 ZNF880 ZNF888 ZSCAN18 ZSCAN31 ZWILCH ZWINT

Column: 12967_2023_4033_MOESM10_ESM.xlsx-Table_S7-Unnamed_1
Genes (2141): A4GALT AADAC AAMDC AASS ABAT ABCA13 ABCA6 ABCA8 ABCA9 ABCC3 ABCC9 ABCG2 ABHD11 ABHD17C ABHD8 ABI3BP ABLIM3 ACACB ACADM ACADSB ACAN ACE2 ACER2 ACKR1 ACKR2 ACKR3 ACOX2 ACTA2 ACTC1 ACTG2 ADAM12 ADAM23 ADAM33 ADAM8 ADAMDEC1 ADAMTS1 ADAMTS12 ADAMTS14 ADAMTS15 ADAMTS2 ADAMTS6 ADAMTS8 ADAMTSL1 ADAMTSL3 ADAMTSL4 ADAP1 ADCY2 ADCY5 ADD2 ADGRD1 ADGRE2 ADGRF4 ADGRG1 ADGRG2 ADGRG5 ADGRL3 ADH1B ADH1C ADM2 ADRB2 AFF3 AGBL2 AGMAT AGRN AGT AHNAK AHNAK2 AIF1L AJUBA AK4 AKAP12 AKAP19 AKAP6 AKR1B10 AKR1C1 AKR1C2 AKR1C3 ALDH1L1 ALDH3A1 ALDH3A2 ALDH6A1 ALDOB ALDOC ALKBH7 ALOX12 AMH AMOTL1 AMPH AMT ANGPT1 ANGPT2 ANGPTL1 ANGPTL4 ANK2 ANKRD13B ANKRD29 ANKRD33B ANKRD35 ANKRD37 ANKRD65 ANKS4B ANLN ANO5 ANO9 ANOS1 ANTXR2 AOC1 AOC3 AOX1 AP1M2 AP1S3 APBB1 APCDD1 APLN APLP1 APOB APOBEC3B APOC1 APOD APOE AQP3 AR ARFGEF3 ARHGAP10 ARHGAP11A ARHGAP11B ARHGAP20 ARHGAP24 ARHGAP39 ARHGAP6 ARHGAP8 ARHGEF25 ARHGEF26 ARHGEF37 ARHGEF38 ARHGEF4 ARL4D ARLN ARMCX1 ARMCX2 ARPC1B ARRDC4 ARSL ASAH2 ASAP3 ASB2 ASCL2 ASF1B ASPA ASPHD1 ASPM ATAD2 ATAD5 ATF3 ATL1 ATOH8 ATP11A ATP13A4 ATP1A2 ATP1B2 ATP2A1 ATP5PF ATP8B2 AUNIP AURKA AURKB B3GALT4 B3GNT6 B3GNT8 BAG3 BAIAP2L1 BAIAP2L2 BAMBI BARX1 BATF BATF2 BBC3 BCKDHA BCL11A BCL2 BCL2A1 BCL2L14 BDH2 BDKRB1 BEX3 BEX4 BEX5 BGN BHMT2 BID BIK BIRC5 BLACAT1 BLM BLVRB BMERB1 BMP1 BMP6 BMP8A BMPR1B BNC2 BNIP3 BNIP5 BOC BOP1 BORA BRCA1 BRCA2 BRI3BP BRIP1 BTC BTD BTG2 BUB1 BUB1B C10orf95 C11orf96 C12orf75 C14orf132 C16orf89 C1QL1 C1QTNF2 C1QTNF3 C1QTNF6 C1QTNF7 C1orf21 C2 C2CD4A C2CD4D C2orf15 C2orf72 C3orf18 C3orf52 C3orf70 C4BPA C4BPB C5orf34 C7 CA11 CA14 CA2 CAB39L CACNA1D CACNA1H CACNA2D1 CACNA2D2 CACNB2 CACNB4 CAD CADM1 CADM3 CADM4 CALCOCO1 CAMK1D CAND2 CAP2 CAPN12 CAPN6 CAPN9 CARD11 CARD14 CARNS1 CASQ2 CATSPERB CAV1 CAVIN1 CAVIN2 CBFA2T3 CBLC CBR1 CBX2 CBX7 CC2D2A CCDC106 CCDC107 CCDC138 CCDC146 CCDC150 CCDC34 CCDC69 CCDC78 CCDC80 CCDC9B CCL11 CCL15 CCL20 CCL21 CCL3 CCL3L3 CCL4L2 CCN4 CCNA2 CCNB1 CCNB2 CCNE1 CCNE2 CCNF CCNI2 CCNO CCR10 CD1C CD300LF CD36 CD72 CD79B CD80 CDC20 CDC25A CDC25B CDC25C CDC45 CDC6 CDC7 CDCA2 CDCA3 CDCA5 CDCA7 CDCA8 CDCP1 CDH11 CDH17 CDH2 CDH23 CDH3 CDIP1 CDK1 CDKN1A CDKN1C CDKN3 CDON CDT1 CDX2 CEACAM6 CEBPD CELF2 CELSR1 CELSR3 CEMIP CEMIP2 CENPA CENPE CENPF CENPI CENPK CENPL CENPM CENPN CENPO CENPU CENPW CEP15 CEP55 CEP72 CEP85L CERS4 CES1 CES2 CETP CFAP157 CFAP221 CFAP251 CFAP43 CFAP91 CFB CFD CFL2 CFP CGAS CGN CGNL1 CH25H CHADL CHAF1B CHDH CHEK1 CHEK2 CHGA CHI3L1 CHIC1 CHIT1 CHL1 CHML CHRDL1 CHRM3 CHRNA5 CHRNA7 CHST1 CHST13 CHST15 CHSY3 CHTF18 CIART CIDEC CILP CILP2 CIMAP3 CIP2A CIT CITED2 CKAP2 CKAP2L CKB CKS1B CKS2 CLCN2 CLCN4 CLCN5 CLDN1 CLDN11 CLDN2 CLDN3 CLDN4 CLDN5 CLDN7 CLEC10A CLEC3B CLEC5A CLIC3 CLIP3 CLIP4 CLMB CLMP CLN6 CLRN3 CLSPN CLSTN2 CLTB CLU CMTM7 CNFN CNGA1 CNN1 CNR1 CNRIP1 CNTN1 CNTN4 COL10A1 COL11A1 COL12A1 COL14A1 COL1A1 COL1A2 COL21A1 COL22A1 COL23A1 COL28A1 COL3A1 COL4A1 COL4A5 COL4A6 COL5A1 COL5A2 COL6A3 COL7A1 COL8A1 COLEC12 COMP COPZ2 CORIN CORO2B COX7A1 CPA3 CPE CPEB2 CPED1 CPLX1 CPNE7 CPXM1 CPXM2 CRACD CRACR2B CREB3L1 CREG2 CRLF1 CROT CRY2 CRYAB CRYL1 CSMD2 CSRNP1 CSRNP3 CSRP1 CSRP2 CST1 CST2 CSTA CTF1 CTHRC1 CTLA4 CTSF CTSV CTTNBP2 CXCL1 CXCL10 CXCL11 CXCL12 CXCL14 CXCL16 CXCL17 CXCL3 CXCL6 CXCL8 CXCL9 CXCR2 CYB5R1 CYBRD1 CYP1B1 CYP27B1 CYP2B6 CYP2C18 CYP39A1 CYP4F12 CYRIA CYS1 CYSLTR1 DAAM2 DACT3 DARS2 DBF4 DCAF13 DCBLD1 DCHS2 DCLK1 DCLK2 DCN DDIAS DDR2 DDX11 DENND2A DENND2C DEPDC1 DEPDC1B DES DGKG DGKI DHRS2 DHRS7 DHRS9 DIAPH3 DIRAS1 DIRAS3 DISP1 DIXDC1 DKC1 DKK2 DLG2 DLGAP5 DMD DMPK DNA2 DNAAF9 DNAH17 DNAH2 DNAH3 DNAH5 DNAJB4 DNAJB5 DNAJC18 DNAJC22 DNASE1L3 DNM3 DNMT1 DNMT3B DOCK3 DPT DPY19L1 DSCC1 DSEL DSG2 DSN1 DSTN DTL DTNA DTX3 DTX4 DUOX1 DUOXA1 DUSP1 DUSP19 DUSP5 DYNC1I1 DZIP1 E2F1 E2F2 E2F3 E2F7 E2F8 EBF4 ECEL1 ECHDC2 ECHDC3 ECM1 ECRG4 ECT2 EDN3 EEF1A2 EFCC1 EFEMP1 EFHC2 EFHD1 EFNA2 EFNA3 EFS EGFL6 EGR1 EGR3 EHF EIF4E3 ELF3 ELFN2 ELL2 EME1 EML1 EMP1 EMP3 EMX1 ENC1 ENTPD3 ENTREP1 EOMES EPB41L3 EPCAM EPHA10 EPHA4 EPHA7 EPHB2 EPHB6 EPHX1 EPHX2 EPM2A EPOP EPS8L3 EPSTI1 ERCC6L ERFE ERN2 ERO1B ESCO2 ESM1 ESPL1 ESR1 ESRP1 ESRRG ETFDH ETNK2 ETV4 EVA1A EVC EVC2 EXO1 EYA2 EZH2 F10 F12 F13A1 F2R F2RL1 F2RL2 F5 FABP4 FABP6 FAHD2B FAIM2 FAM107A FAM110B FAM110D FAM111B FAM117A FAM13A FAM13C FAM149A FAM161B FAM180A FAM184A FAM227A FAM228B FAM229B FAM3B FAM3D FAM50B FAM81A FAM91A1 FANCA FANCB FANCD2 FANCI FAP FAR2 FAXC FAXDC2 FBLN1 FBLN2 FBXL22 FBXL6 FBXL7 FBXO17 FBXO27 FBXO32 FBXO41 FCGBP FCGR1A FCGR3A FCHO1 FCN1 FEN1 FERMT1 FERMT2 FEZ1 FGF13 FGF14 FGF2 FGF7 FGFBP1 FGFR1 FGFR4 FGL2 FHL1 FHL5 FHOD3 FIBIN FIGN FIGNL1 FILIP1 FIRRM FKBP10 FKBP5 FLNA FLNC FMO2 FN1 FNBP1 FNDC1 FNDC4 FNDC5 FOLR2 FOS FOSB FOXA2 FOXA3 FOXD2 FOXF1 FOXF2 FOXL1 FOXM1 FOXN3 FOXP2 FOXP3 FOXS1 FRK FRMD3 FRMD5 FRMD6 FRZB FSIP2 FUT4 FUZ FXYD6 FZD10 FZD2 GAB1 GABARAPL1 GABRB3 GABRD GAD1 GADD45B GADD45G GALNT15 GALNT16 GALNT17 GAMT GAS1 GAS2L3 GAS7 GBP5 GCNT2 GCNT4 GDA GDF15 GDPD2 GDPD3 GDPD5 GEN1 GFOD1 GFRA1 GFRA3 GGH GGT6 GGTA1 GHR GINS1 GINS2 GINS4 GJB1 GJB3 GJB4 GKN1 GLI3 GLIPR2 GLRB GLTP GLUL GNAI1 GNAL GNAO1 GNAZ GNG11 GNG4 GNG7 GOLT1A GPAT3 GPD1L GPER1 GPLD1 GPM6B GPR146 GPR155 GPR160 GPR3 GPR35 GPR39 GPRASP1 GPRASP2 GPRC5A GPRIN1 GPRIN3 GPT GPX2 GPX3 GRB7 GREM2 GRHL2 GRIK5 GRIN2A GRIN2D GRIP1 GSDMB GSN GSPT2 GSTA1 GSTA4 GSTM2 GSTM3 GSTM5 GTSE1 GYPC HACD1 HACD4 HADH HAGHL HAND2 HAPLN3 HAS3 HASPIN HAVCR2 HBA2 HBB HCN2 HDAC9 HDC HDGFL3 HDX HEATR1 HELB HELLS HELZ2 HENMT1 HES2 HES6 HGD HGH1 HIF3A HJURP HK2 HK3 HKDC1 HLF HMCN2 HMGA1 HMGA2 HMGB3 HMGN5 HMMR HNF1A HNF1B HNF4A HNF4G HOMER2 HOOK1 HOXA10 HOXA11 HOXA13 HOXA2 HOXA4 HOXA5 HOXB13 HOXB6 HOXB7 HOXB9 HOXC10 HOXC11 HOXC6 HOXC8 HOXC9 HPDL HPGD HPGDS HRH2 HROB HSD17B6 HSH2D HSPA2 HSPB1 HSPB6 HSPB7 HSPB8 HSPD1 HTR1D ICOS ID1 ID3 ID4 IDO1 IER5L IFI30 IFI6 IGF2BP2 IGF2BP3 IGFBP2 IGFBP3 IGFBP5 IGFBP6 IGSF1 IGSF10 IKBKE IL11 IL11RA IL16 IL17D IL17RB IL23A IL24 IL2RA IL2RG IL32 IL33 IL33R IL4I1 IL6R ILDR1 ILK INAFM2 INAVA INHBA INKA1 INKA2 INMT INPP5A INSYN1 IQANK1 IQCN IQGAP3 IRAG1 IRF8 IRX3 ISG15 ITGA11 ITGA2 ITGA7 ITGA8 ITGA9 ITGAX ITIH5 ITM2A ITPKB ITPR1 ITPR3 IYD JAK3 JAKMIP2 JAM2 JAM3 JCHAIN JDP2 JPH2 JUN JUNB JUND KANK2 KAT2B KBTBD12 KCNAB1 KCNC3 KCND3 KCNE3 KCNE4 KCNH2 KCNIP3 KCNJ12 KCNJ14 KCNJ15 KCNJ5 KCNK3 KCNMA1 KCNMB1 KCNN3 KCNN4 KCNQ4 KCTD15 KDELR3 KDF1 KIAA1549 KIAA1614 KIF11 KIF12 KIF14 KIF15 KIF18A KIF18B KIF20A KIF20B KIF21B KIF23 KIF24 KIF26B KIF2C KIF4A KIFC1 KIT KL KLF15 KLF2 KLF4 KLF8 KLF9 KLHDC1 KLHDC7B KLHDC8A KLHDC8B KLHL13 KLHL35 KLK6 KNL1 KNSTRN KNTC1 KPNA2 KREMEN2 KRT17 KRT18 KRT20 KRT23 KRT7 KRT8 KRT80 KRTCAP3 L1CAM L3MBTL4 LAD1 LAMA2 LAMB3 LAMC2 LAMP3 LANCL3 LARGE2 LARP6 LAYN LBX2 LDB3 LDHD LDOC1 LEF1 LEPR LGALS4 LGALS9C LGI4 LGR5 LHPP LHX4 LIF LIFR LIG1 LILRB4 LILRB5 LIMCH1 LIMK1 LIMS2 LINGO1 LIPF LIPG LLGL2 LMNB1 LMNB2 LMO3 LMOD1 LONRF2 LOXL2 LPAR1 LRCH2 LRFN4 LRP8 LRRC17 LRRC2 LRRC3 LRRC4 LRRK2 LRRN4CL LSR LTBP4 LTF LY6E LY75 LYN LYNX1 LYVE1 LZTS1 MACC1 MACROH2A2 MAD2L1 MADCAM1 MAF MAGEE1 MAGEH1 MAGI2 MAL2 MALL MAMDC2 MAOA MAOB MAP1B MAP2 MAP3K21 MAP6 MAP7 MAP9 MAPK10 MAPK15 MAPK3 MAPK8IP1 MAPRE3 MAPT MARCKSL1 MARK1 MARVELD2 MARVELD3 MASP1 MASTL MATN2 MATN3 MC1R MCC MCIDAS MCM10 MCM2 MCM4 MCM7 MCM8 MCTS2 MDFI MDGA1 MDK ME1 MEIS1 MEIS2 MELK MELTF MEOX1 MEST MET METTL27 MEX3A MFAP2 MFAP4 MFAP5 MGAM MGAM2 MGP MICALL1 MICB MICU3 MID2 MINAR1 MINDY1 MISP MITF MKI67 MKNK2 MKX MLLT11 MMP1 MMP10 MMP11 MMP12 MMP28 MMP3 MMP7 MMP9 MMRN1 MMS22L MN1 MND1 MNX1 MOCOS MOCS1 MOGAT3 MPC1 MPDZ MPP1 MPP2 MPP7 MPV17L MPZ MRGPRF MROH6 MS4A2 MSH5 MSLN MSR1 MSRB3 MST1R MSX2 MT-ND6 MT1E MT1G MT1M MT1X MT2A MTBP MTFR1L MTFR2 MTHFD1L MTHFD2 MTURN MUC12 MUC13 MUC16 MUC3A MUCL3 MXD1 MXI1 MXRA5 MXRA7 MYB MYBL2 MYEF2 MYEOV MYH11 MYL6 MYL9 MYLK MYO1B MYO7A MYOCD MYOM1 MYOM2 MYOM3 MYRF MYRIP MYZAP NAALADL1 NACAD NANOS1 NAP1L5 NBEA NCALD NCAM1 NCAM2 NCAPD3 NCAPG NCAPG2 NCAPH NCEH1 NCKAP5 NCR3LG1 NCS1 NDC1 NDC80 NDN NDNF NDRG2 NDRG4 NEB NECAB1 NEGR1 NEIL3 NEK2 NELL2 NETO2 NEURL3 NEXN NFASC NFATC4 NFE2L3 NFIX NFKBIE NGFR NHSL2 NIBAN1 NICOL1 NLGN4X NLRC5 NME1 NME4 NMUR1 NNAT NOP2 NOTCH3 NOVA1 NOX1 NOX4 NPFFR1 NPIPB11 NPR1 NPR3 NPTX2 NPTXR NR2F1 NR3C1 NR3C2 NR4A1 NR4A3 NR5A2 NR6A1 NRG1 NRN1 NRTN NRXN3 NSG1 NTN1 NTN4 NTRK2 NUDCD1 NUDT7 NUF2 NUP62CL NUPR1 NUSAP1 NXN NXPH3 NXPH4 OAS2 OAS3 OAT OCLN OGN OIP5 OLFM1 OLFML2B OLFML3 OLR1 OMD ONECUT2 OR2I1 ORC1 ORC6 OSBPL1A OSBPL3 OSBPL6 OSCAR OSGIN1 OSM OSR1 OTX1 OVOL1 OXCT1 OXTR P2RX1 P2RY1 P2RY14 P2RY6 P3H2 P3H4 P4HA3 PABPC1L PACC1 PAFAH1B3 PAIP2B PAK3 PALLD PALM PALM2AKAP2 PALMD PAMR1 PAQR4 PAQR7 PARD6B PARD6G PARP14 PARPBP PASK PAX8 PBK PBX1 PBX4 PBXIP1 PCDH7 PCDH9 PCDHB4 PCDHGA2 PCDHGB5 PCDHGB6 PCDHGB7 PCDHGC3 PCLAF PCNA PCSK1 PCSK1N PCSK9 PDE1A PDE1B PDE1C PDE2A PDE4C PDE5A PDE7B PDE8B PDE9A PDGFD PDGFRB PDK4 PDLIM2 PDLIM3 PDLIM4 PDX1 PDZD2 PDZD4 PDZRN3 PEG3 PER1 PER3 PGC PGGHG PGM2L1 PGM5 PGR PHC1 PHGDH PHLDA2 PHYHD1 PHYHIP PI16 PID1 PIF1 PIGW PIK3AP1 PIK3C2G PILRB PIM1 PIMREG PINK1 PINLYP PIP5K1B PIPOX PITPNM3 PITX1 PKDCC PKHD1 PKIA PKIG PKMYT1 PKNOX2 PLA1A PLA2G7 PLAC9 PLAU PLAUR PLCD1 PLCD4 PLCH1 PLCL1 PLEK2 PLEKHG4 PLEKHO1 PLEKHS1 PLIN4 PLK1 PLK4 PLN PLOD3 PLPP1 PLPP2 PLPP3 PLPP7 PLXNA1 PLXNB3 PMAIP1 PMEPA1 PMFBP1 PMM1 PMP22 PNCK POC1A PODN PODNL1 PODXL POF1B POLD1 POLE2 POLQ POLR1G POP1 POPDC1 POPDC2 POU5F1 POU6F1 PPAT PPL PPM1H PPM1K PPP1R12B PPP1R14A PPP1R3C PPP1R3F PPP1R3G PPP2R2B PPP2R3A PRADC1 PRAG1 PRAME PRC1 PRDM5 PRDM8 PRELP PRICKLE2 PRIMA1 PRKAA2 PRKACB PRKAR2B PRKCB PRKCG PRKG1 PRKN PRNP PROC PRR11 PRR15 PRR15L PRR19 PRR5L PRR7 PRRG3 PRRT1 PRSS22 PRUNE2 PSCA PSD PTGDR2 PTGDS PTGER1 PTGER3 PTGIS PTGR1 PTGS1 PTHLH PTK7 PTN PTPN13 PTPRD PTPRH PTPRO PTPRS PTPRZ1 PTTG1 PUS7 PYCR1 PYCR3 PYGM PYGO1 QSOX2 RAB15 RAB19 RAB30 RAB3A RAB3C RAB3IP RAB42 RAB6B RAB9B RAD51 RAD51AP1 RAD54B RAD54L RAI2 RAMP1 RAP1A RARRES1 RASD2 RASGEF1A RASGRP2 RASL11A RASL11B RASL12 RASSF7 RBL1 RBMS3 RBP1 RBP7 RBPMS RBPMS2 RCAN2 RCC1 RCC2 RCOR2 RCSD1 RDM1 RECK RECQL4 REEP1 REEP2 RELN RELT RERG RFC3 RFC4 RFWD3 RGMA RGMB RGN RGS11 RGS2 RGS4 RGS5 RGS9 RHBDF2 RHEX RHOB RHOJ RHPN1 RHPN2 RIMBP2 RIMS3 RIPK2 RMI2 RNASE1 RNF122 RNF128 RNF150 RNF180 RNF207 RNF217 RNF43 RNFT2 RNLS ROGDI ROR1 ROR2 RORA RPP25 RPS6KA5 RRAD RRM2 RSKR RSPO3 RTKN RTKN2 RTL5 RTL8B RTN1 RTN4R RUMY1 RUMY2 RUNDC3B RUNX1 RYR2 RYR3 S100A1 S100A8 S100A9 S100B SACK1B SACK1E SACK1H SALL2 SALL4 SAMD12 SAPCD2 SAT2 SATB1 SATB2 SBSPON SCARA3 SCARA5 SCG2 SCIN SCN3A SCN3B SCN4B SCN7A SCRG1 SCUBE1 SCUBE2 SDS SEL1L3 SELENBP1 SELENOM SELENOP SELP SEMA3D SEMA3E SEMA4G SEMA5B SEMA6D SERP2 SERPINA1 SERPINB5 SERPINE1 SERPINH1 SERTAD1 SERTAD4 SETBP1 SEZ6L2 SFRP1 SFRP4 SGCA SGCD SGCE SGK1 SGO1 SGO2 SGSM1 SH2D2A SH3BGR SH3BGRL SH3KBP1 SH3TC2 SHCBP1 SHF SHH SHISA3 SHISAL1 SIDT2 SIGLEC12 SIK1 SINHCAF SIRPB1 SIX1 SIX4 SKA1 SKA3 SKP2 SLAIN1 SLAMF8 SLC11A1 SLC12A7 SLC12A8 SLC15A1 SLC16A7 SLC16A9 SLC17A9 SLC1A5 SLC1A7 SLC22A17 SLC25A23 SLC25A34 SLC25A4 SLC25A42 SLC26A6 SLC27A2 SLC28A2 SLC28A3 SLC29A2 SLC2A12 SLC2A4 SLC2A5 SLC39A10 SLC39A5 SLC44A4 SLC4A11 SLC4A3 SLC51A SLC52A2 SLC52A3 SLC5A6 SLC60A1 SLC6A14 SLC6A16 SLC7A11 SLC7A4 SLC7A8 SLC9A4 SLC9A5 SLC9A9 SLCO4A1 SLIT2 SLIT3 SLITRK6 SLX4IP SMAD9 SMARCD3 SMC2 SMC4 SMDT1 SMIM10 SMIM10L2A SMIM14 SMIM22 SMIM5 SMOC2 SMPD1 SMPDL3B SMTN SNCA SNCG SNORC SNPH SNRPN SNTA1 SNX10 SOBP SOCS2 SOD3 SORBS1 SORBS2 SOSTDC1 SOX15 SOX17 SOX2 SOX21 SOX4 SOX5 SOX6 SOX9 SPACA4 SPACA9 SPAG16 SPAG5 SPARC SPARCL1 SPART SPATA13 SPC24 SPC25 SPDL1 SPDYE5 SPEG SPINK1 SPOCD1 SPON1 SPP1 SPTBN4 SPTSSB SRMS SRPX SSBP2 SSC5D SSPN ST14 ST3GAL3 ST6GALNAC2 ST6GALNAC3 ST6GALNAC6 ST8SIA1 STAC3 STARD5 STARD9 STAT1 STC2 STIL STK31 STK32B STON1 STOX2 STRA6 STRIP2 STUM SUCNR1 SULF1 SUSD4 SUSD5 SVEP1 SVIL SYN2 SYNC SYNDIG1 SYNE1 SYNGR1 SYNM SYNPO2 SYP SYPL2 SYTL5 TACC3 TACR2 TAFA5 TAGLN TAMALIN TARBP1 TBC1D30 TBC1D31 TBX1 TCEA3 TCEAL1 TCEAL3 TCEAL7 TCF21 TCF7L1 TDO2 TDRD5 TDRD6 TDRP TEAD4 TEDC2 TEF TENM2 TENT5B TESMIN TFAP2A TFF2 TGFB1I1 TGFBR3 THBD THBS2 THEM6 THNSL2 THRB THSD4 THY1 TIAM1 TICRR TIGD1 TIGIT TIMELESS TIMP1 TIMP3 TIMP4 TIPE3 TK1 TLCD1 TLE2 TLE4 TLL1 TLR3 TLX1 TM4SF5 TMC5 TMC6 TMC7 TMCC2 TMEM100 TMEM108 TMEM132A TMEM139 TMEM150B TMEM200A TMEM200B TMEM220 TMEM238L TMEM25 TMEM255A TMEM26 TMEM47 TMEM63A TMEM71 TMEM74B TMEM8B TMOD1 TMOD2 TMPRSS3 TMPRSS4 TMT1A TMT1B TMTC1 TNFRSF10A TNFRSF10B TNFRSF11B TNFRSF12A TNFRSF25 TNFRSF4 TNFRSF9 TNFSF11 TNFSF12 TNFSF15 TNFSF4 TNNC1 TNNI1 TNS1 TNS2 TNXB TOM1L2 TOMM34 TONSL TOP2A TOX TOX2 TOX3 TP53INP2 TP73 TPD52L1 TPM1 TPM2 TPSAB1 TPSB2 TPX2 TRABD2A TRAIP TREM1 TREM2 TRIB3 TRIM10 TRIM15 TRIM31 TRIM59 TRIP13 TROAP TRPC1 TRPM2 TRPV6 TSC22D3 TSHZ3 TSPAN13 TSPAN2 TSPAN5 TSPAN7 TSPAN8 TSPOAP1 TSPYL2 TSPYL5 TTC28 TTC9 TTK TTLL6 TTLL7 TTYH3 TUB TUBA1A TUBB2A TUBB2B TUBB3 TUBB6 TUSC1 TUSC3 TWIST2 TWNK TXNIP TYMP TYMS UAP1L1 UBD UBE2C UBE2QL1 UBE2S UBE2T UCHL1 UGT8 UHRF1 ULBP2 UNC13A URB2 USH1C USP2 USP43 USP51 UST VAMP2 VAT1L VAV2 VCAN VIL1 VLDLR VSIG2 VSIR VSTM2L VSTM4 WASF3 WDHD1 WDR62 WDR72 WDR90 WDR97 WFDC1 WIPF3 WLS WNT2 WNT4 WNT5B WNT7B WNT9A WSCD1 WWC1 XCR1 XK XKR9 XPNPEP2 XPO5 XRCC2 YDJC ZBTB16 ZBTB4 ZBTB47 ZBTB7C ZCCHC24 ZDBF2 ZDHHC23 ZFP28 ZFP36 ZFPM2 ZGRF1 ZIC2 ZIK1 ZMYND15 ZNF134 ZNF135 ZNF165 ZNF195 ZNF229 ZNF239 ZNF287 ZNF331 ZNF354C ZNF367 ZNF385B ZNF385D ZNF415 ZNF468 ZNF469 ZNF470 ZNF471 ZNF483 ZNF485 ZNF518B ZNF568 ZNF569 ZNF570 ZNF595 ZNF626 ZNF662 ZNF677 ZNF695 ZNF71 ZNF724 ZNF761 ZNF793 ZNF829 ZNF844 ZNF853 ZNF860 ZNF879 ZNF880 ZNF888 ZSCAN18 ZSCAN31 ZWILCH ZWINT
